Source: Rummagene, which extracts columns of genes from supplementary tables. Genes are given as human symbols even where the study used another organism, and not in the table's order.

Genes (2187): LONP1, UQCRFS1, PKN2, FBXO9, TMEM109, ATP5ME, PSMD8, TSSC4, CEBPA, ATP10A, DDHD1, ARID4B, WDR33, HMOX2, MBD3, COX7B, FCHO2, RPS23, TMEM63A, IST1, CCNDBP1, TNFRSF14, CSF3R, G6PD, ATP5PO, SMAD2, MAP2K2, AKT1, CYBA, LAMTOR5, TRAPPC2L, SKP1, PRP4K, PEPD, LSM10, DZIP1L, ATP5MG, ADPRS, EHMT1, NIPBL, RPS4X, PIGT, ACAA2, TASOR, GDE1, ETFB, KPNA6, INTS6, ATP5F1E, NDUFB11, PNISR, UBXN11, UCP2, KRTCAP2, S100A11, PNKD, ILF3, IL3RA, NRIP1, RBM33, TMEM258, NDUFA1, POMP, XRCC6, JAKMIP2, GNB1, HNRNPA2B1, PCGF5, YWHAE, TMEM141, ATRAID, ZMIZ1, BUD23, COX6B1, RSRP1, MRPS10, AIDA, FNDC3B, OSCAR, TMEM230, SERP1, STING1, ATL3, SZRD1, NAGK, RHOG, IPO8, SH3BP2, TAF1D, EEF2, UBXN1, ATP5F1C, DERL2, HAPSTR1, NEK6, RSBN1L, ZMYND8, ALKBH7, SNX3, KPNA4, CEPT1, MGST2, CFL1, USP3, FUOM, RWDD1, NRDC, SSU72, GPD1, PSMB1, DGLUCY, AFTPH, IPO7, NT5C2, UPF2, STAC3, CREB1, SOD1, ABCF1, ZBTB44, TANK, SLC25A19, CIB1, APRT, HNRNPF, VAMP8, CTSD, CSNK2A1, NSD1, SERF2, FNBP1, MR1, PGM1, PHYKPL, TRIM25, UBE2D1, RAB10, QSOX1, CHFR, CRBN, EVL, G3BP2, DDX24, RAB5IF, MDH1, CREBRF, ESD, ARPC1B, PYCARD, MICOS13, OSTM1, PDHA1, OSTC, MRPL22, KIDINS220, GIT2, ATP5F1B, CHD9, TNRC6B, TMEM9B, GGA2, VPS53, CLIP1, STMN1, MAPRE1, TAOK1, RNMT, EMP3, GLRX, HLA-DRB5, YIPF6, TRABD, CRIP1, PAG1, MAP3K2, PSMA3, TRIM27, RUNX1, CKS1B, RNASEH2C, RPL7A, MOB3B, TYROBP, TXNRD1, C1orf122, PEX16, MRPL21, OTUB1, EFHD2, MRPL23, ENG, SNX1, ARCN1, PARP12, CD68, IDS, BCL2L1, SUMO3, THOC2, RPL22, EIF6, PRAM1, RBPJ, HEATR5B, MRPL11, RAB32, TTC39B, DDX5, CYCS, RNF166, FRY, DPEP2, AP2M1, RCC2, MCRIP1, GDI2, ARGLU1, UBE2R2, CCDC91, LAPTM5, TMEM167A, SH3BGRL, UBXN4, STX4, ATG16L2, DNAJA1, HPS5, CCDC12, CNOT4, CD302, CLEC12A, EPAS1, NELFE, ITGAX, SYPL1, PACSIN2, PLD3, NDUFB4, PTPN2, SMARCC2, IK, PIAS2, PHF14, SVIL, RETN, BACH1, SUCLG1, TBC1D4, NCEH1, ARHGEF28, PAXBP1, DCTN3, RAN, DST, TANC2, ATP5MF, CLIP4, ECHDC1, PHF5A, NDUFA12, KIAA2013, RAB1B, GNAI3, SLC25A3, GMFG, ST3GAL1, SLTM, PTGES3, RNFT1, ADD1, TMSB10, TRIM33, GTF2I, S100A9, RETREG3, ATF7IP, EZR, CTSZ, NCLN, TMEM208, TUBB, EWSR1, HPS1, RPL35A, ZBTB38, AKAP13, NUDT22, SUMO2, CRK, ECHS1, EIF4G2, TEX264, GSTP1, RTN3, ERP29, POLR2F, UQCC2, ARHGEF10L, MGAT4A, COX7C, SLC39A10, ANAPC16, SEC22B, EMILIN2, NIN, NPL, ORMDL2, TRAPPC4, SDF2L1, RSRC2, C1D, PLAAT3, STK40, PRRC2C, RPL35, ICE2, NDUFB9, ROCK1, ATRX, DGKZ, VPS28, ATP11A, WASHC4, NDUFB3, COA8, RBMS1, ASAH1, MACF1, ARFGEF1, PTMA, EML4, MICOS10, CD164, SLC25A36, AMD1, RPL26, TSEN2, BCAP31, RSF1, CEP170, PCM1, MYL6, SLC11A1, GALNT1, RPL23, GGNBP2, KLHDC8B, POLR2L, CST3, IFT25, KLC1, ANXA5, CNIH4, PCNA, CCDC50, TUBA1B, LSAMP, LAMTOR4, YIPF4, GPR137B, TUT4, TENT2, GATAD1, RAC1, PGAM1, FERMT3, ST13, HMOX1, COPS6, SKAP2, PPFIA1, ROGDI, UPF3A, PLAGL1, MRPS7, CCAR1, TBC1D15, CISD2, P4HA1, C1QA, CGGBP1, ACTB, TOR1AIP2, SKIL, RSU1, KLF3, SMG1, CHST12, CBL, HSBP1, SNX10, ARL6IP4, MGAT1, MLH3, ASH1L, SDHB, LYPLA2, SRFBP1, LSM7, BCLAF1, SEC11A, CIAO2B, LGALS3, RNPS1, MGST3, ACER3, MED28, ATOX1, UQCRB, SCAND1, NUDC, IL10RA, TMEM219, CMPK1, BSG, NDUFS6, FAM162A, PRKCD, CASP8, UBE2J1, ARPC4, UBE2G2, CPM, RBM47, LYAR, WDR26, ZC3H13, EFCAB14, ZEB2, RPL7, EIF3I, IFRD1, PTPN12, NAGA, CHCHD5, SHARPIN, SPG11, KDM2A, COX4I1, RPS18, ATP6AP2, PHC3, RPS15A, LMNA, TMEM165, RPLP2, ATM, MT-ND3, MSRB2, UQCR10, PCNX1, SEPHS2, UBA1, RGCC, ADPGK, SRRM2, MLX, ATP1B1, UQCRC2, ACP1, KXD1, ACO2, NICOL1, DDAH2, NFATC2IP, TIMM13, IFI44L, C1QB, DRAP1, CYBC1, RASAL2, SELENOT, RPL15, CLTA, EMC7, HLA-DMA, WDFY2, GLA, GIMAP4, AIF1, MOB1A, LGALS1, PPP2R5C, CCT6A, LACTB, FNIP1, BAZ2B, PPP1CA, NDUFS3, PPT1, RPS27A, CDV3, HIGD2A, FABP5, ATP5PF, SEPTIN7, HAGH, CD14, BBLN, LAPTM4A, KLF4, AQP3, KRR1, SEC61A1, ERICH1, RBM26, ABCC3, C9orf72, SGK3, SFPQ, PRPF38B, S1PR4, M6PR, BAG4, DSE, PLEKHB2, SDCCAG8, SLC12A9, GLB1, RPL37, IQGAP2, HLA-DPB1, TPM4, ZNF593, PPIC, JAK1, BBX, COX7A2L, UBA6, FXYD5, CYB5B, ZNF638, B2M, S100A8, ATP2A2, ELOC, EIF5A, ANGEL2, NDUFB10, MYO5A, PECAM1, SAFB, PPARG, PJA2, DPY30, GLS, DNM2, RNF181, HLA-DRB1, MEF2A, ATP5F1A, MDFIC, ZNF302, FBXO7, YTHDC1, SUGP2, MKNK1, RBM42, ATP5IF1, TIMP2, EIF4EBP1, SDHD, FCER1G, TFPT, ENTPD1, YWHAB, DMXL2, AP2A1, SEC62, RILPL2, CLIC1, GLIPR2, TMEM160, SLC8A1, RPL13A, CPEB4, RARA, AKR1B1, FGD4, COMMD1, CTSH, GOLGA3, FUNDC2, TREM1, PDLIM1, MS4A14, RPL27, ZNF655, EVI2B, TLE5, SNRPE, PABPC1, PCOLCE2, UHMK1, ARHGEF2, SSR3, WASHC3, IFI35, IRAK3, TMEM53, PHLDA3, SNX2, MS4A6A, RIF1, OSER1, RNF130, GPATCH11, CFD, SLC25A37, AKIRIN2, ANKRD36, ARL11, NCK1, OGA, SYK, TOMM22, BEX4, RPL31, ZRANB2, GNAI2, SMCO4, YIPF3, RPL36AL, SSNA1, DBI, LAMTOR1, NFE2L2, USP14, PSMB2, CYB561D2, CDC42BPB, TMEM50A, SELENOF, MRPL54, UBE2L6, ATP6V0A1, SH3BP1, DCXR, IRF2BP2, SLC43A3, RAB31, GADD45GIP1, NCBP2, NDUFS2, TMEM205, ZFYVE16, MS4A7, FABP4, JTB, PSAP, MPHOSPH8, SHISA5, RPLP1, DCAF5, STX11, CITED2, CZIB, RPS19, ECHDC2, DUSP23, CTSL, PPA1, NSD3, LGALS3BP, SAT1, SNRPG, RPS26, PSMB5, UBXN2B, MANF, ZYG11B, ITM2B, UBL5, PRELID1, KYNU, IFIT2, KRT10, FAM177A1, DENND4B, RBM25, NFATC3, PAXX, BUD31, ATP6AP1, JUND, PPP1R12A, MT-ND6, APC, CD74, TSG101, CSRP1, SPSB3, CMIP, ORMDL1, DDX3X, BORCS7, NUDCD2, LARP4, ADA2, ATP1A1, MT-ND4L, ZFAND6, ZFAND3, RNPC3, PCNX4, PSMB8, TSC22D3, SPOCD1, HSP90AB1, ERV3-1, RNASEH2B, RPS16, TIPE2, PET100, CDC26, TRIM56, TMEM134, RBM5, JOSD2, FIBP, GUCD1, BLVRB, PRDX1, BID, CSTB, CD63, TSLIG1, RAP2C, CHDH, HEBP1, ELF1, COPS9, NUP107, ARL6IP1, THBD, STXBP2, ZNHIT1, DAPK1, SLC75A1, DPP9, RGS12, AHI1, RAB8B, NSMAF, JAK2, NUMB, SNRPB, COX6A1, VASP, MICAL1, GLG1, PGLS, FAM13B, MORF4L1, RBM39, HLA-B, RPS21, REST, ITSN2, DYNC1LI1, RREB1, NDUFA5, ACVRL1, PURA, CAND1, PRH1, NDUFAF3, FCGR1A, SMDT1, RSRC1, RRP7A, DEDD2, ISG15, ERH, MSL1, ZNF701, EEF1A1, GLDN, FKBP15, LPIN2, CCNI, ZNF326, CELF2, ARPC3, PYGB, MDH2, MTMR6, PPIG, NOL8, BTN3A2, HLA-DQB2, NDUFA11, NDUFAB1, SF3B6, SET, PIK3CB, HCAR2, ATP6V1A, POLR2K, SLC31A1, CALM3, DDRGK1, NOP10, PRPF8, CARD16, FEZ2, MRPL28, PGK1, RPL36, HPCAL1, VIM, PARK7, TNFAIP2, RPL41, TMA7, PSME1, QKI, IFI27L2, TMEM74B, ARRB1, ATP5PB, ZNF24, SAMHD1, ATP9B, PHACTR1, UFC1, MPC1, VDAC1, EIF1AX, RPS3A, LRRFIP1, UBB, CNBP, CERT1, POLK, CYP27A1, DUSP1, STK17B, DNAJC15, RXRA, CCT5, MRPL43, IL18, MAPK1, RRAGA, NHP2, CPPED1, RPS7, NOP53, LMAN1, DNAJB14, ABHD5, REXO2, MRPL33, EPRS1, PSMB7, TTC7A, TMED7, CUTA, RPS27, WSB1, FAM174C, NCOA7, POLR2J, STOML2, ZNF207, USP34, ZNF518A, HSP90B1, DLD, HSPA8, ANKRD13D, MCL1, CRTC3, SEPTIN2, MIIP, STX16, ITGAM, SPG7, CTSB, ITGB2, EEA1, VDAC2, STK4, ARPC5L, NDUFB6, RPS28, RPS14, MAT2A, MTCH2, NIPSNAP2, PRMT2, DHX9, ATIC, DTNBP1, PHPT1, SLU7, COTL1, TFEC, VKORC1, CYB5R3, PARP4, POLR2G, TOM1, SNRPD2, ATP5MC1, CALM2, BIRC2, U2SURP, BRK1, TMBIM6, EIF4H, PRPF40A, ELOB, TMED10, SMIM14, TMED9, UQCR11, TET2, BCKDK, ALKBH5, PBRM1, ANAPC5, IWS1, NDUFV2, APMAP, SKIC3, RPS4Y1, MAPK14, MYD88, MCEMP1, XAF1, EIF3F, ZMPSTE24, ACP5, POLR1D, FKBP8, VASH1, UBE2E2, RNF213, NMRK1, KGD4, TRIM44, CYSTM1, PDIA3, DOK2, TK2, RPL34, PHB1, CD37, GNPTAB, ETNK1, SSR1, GPS1, ENSA, EIF2AK4, SELENOW, SELENOH, ALDH2, KANSL1, TGFB1, SHTN1, PSME4, BROX, PSMD7, NOP56, SLC16A3, MARCO, ATP6V1D, MT-CO3, HLA-A, RPS13, SUB1, RPL10A, IVNS1ABP, FCGR3A, DTX3L, NDUFA2, TRIQK, NDUFB8, AGO3, PRDX3, CORO1B, MLKL, UBC, RPN1, GPATCH2L, TPM3, KMO, PFDN5, YWHAH, REL, PAPOLA, PDCD6IP, SIK2, TXNIP, LEPROTL1, PARL, CCND3, PUM1, HMGN2, FAM91A1, FMNL1, MAML2, TNFSF12, DNAJA2, GTF2H5, RACK1, LUC7L3, GK, MACROH2A1, LAP3, VMA21, ANP32A, EIF2A, SP100, CYC1, IFI6, SUN2, COPS5, RNH1, PLCB2, HSDL2, PARP10, NAMPT, NDUFA6, MPC2, TBCA, HSPA5, SETD5, CSNK1A1, YBX1, TWF2, SHKBP1, OLR1, PCF11, PSMD11, ZFC3H1, C1QBP, EVI5, CLDN7, CSTA, ZNF706, P2RX4, GET3, LSM5, MT-CO1, GBP3, TRIR, AUP1, TOLLIP, DNAJB12, SERPING1, CAPNS1, ILF2, ACTR2, TMEM259, PEBP1, SELENOS, SUMF1, LAMP2, CAPG, GLOD4, VPS8, AGPS, HNRNPH3, NUPR1, DDX46, SPATA13, PSMD4, CXorf38, LYST, SF3B5, CD53, TRMT112, GNG5, HLA-E, ARHGAP10, UFM1, HINT1, HAX1, AP3B1, AP1B1, MRPL14, SRRM1, BRD10, SLC19A3, GON4L, TSPAN4, AP1S1, GRK3, SCD, APOBR, MIS18BP1, ANKRD17, IFIT1, PPP2R5A, RPS2, TOMM40, BNIP3L, VAMP5, COMMD4, RHOQ, FUCA1, LY86, WASHC1, ACOT7, GTF3C6, SLC25A46, SLFN11, CSF2RA, DPM3, MTPN, RPL30, HDDC2, NRBF2, SPAG9, PTPN6, RHOA, CHD1, CDK11A, TGM2, HNRNPU, ITGA5, SPI1, SPART, GHITM, TSPO, AKAP9, MTMR14, MIA3, PTPMT1, DHRS7, IER3IP1, ME2, OST4, MRPL40, HLA-DPA1, STK10, COPB2, GGA1, PHYH, KMT2E, GRINA, ELMO1, NENF, SMIM7, CTBP2, CLCN7, CD33, FBXL5, NCF1, PTPN22, ZMAT1, TUBA1C, ANP32B, GOLGB1, RPS15, NONO, RBBP4, CHCHD7, ADGRE5, AZI2, AAK1, RPL11, MORF4L2, SETX, CCDC88A, NME1, PNN, PFDN1, TUBA1A, GSK3B, TBCB, GABARAPL2, SCP2, RAB11A, ZCCHC2, SPINT2, CPSF2, RPL19, ADIPOR1, NFKBIA, C1QC, CMTM6, ARPC2, ALOX5, LDHA, TCP1, PHKB, NBR1, ACE, GUK1, ARHGDIB, STT3B, PA2G4, IFT20, RPL6, LTA4H, AZIN1, TIMM8B, NCOA4, EIF3L, ATP5MK, ID3, ARF1, SRSF4, APLP2, HLA-DQB1, MAP7D1, RPL18A, NDUFA10, USP15, PIGP, SMIM26, MRPS12, PEF1, PRDX4, PELI3, TRIP11, BTG2, VTI1B, XPO1, CLEC7A, MT-CYB, PRDX6, EIF3K, IFIT3, MID1IP1, NCF2, DENND11, NUMA1, RPN2, GAA, GPCPD1, GTF3A, METAP2, BIN2, KMT2C, CIITA, AK6, ATXN3, FAM133B, SRA1, SIRPA, FN1, RTF2, ZCRB1, CD99, UBE2L3, STAT2, CIRBP, RPS29, DDI2, CD2BP2, APOC1, ZC3H15, CCDC14, TMSB4X, LSM4, CTSC, TCF7L2, DOCK8, MSL3, ARHGAP18, RPS19BP1, TARS1, ZNF83, SMC3, DENND4C, SBNO1, TBC1D9, PGGT1B, FKBP1A, CLINT1, KTN1, PRKCSH, TIAL1, IGF2R, VSIG4, C11orf58, COX5B, DPYSL2, PDE1B, SERBP1, YPEL5, PLA2G15, NCOR1, FTH1, RPS6KA1, NRP2, MARK3, ATP5PD, GM2A, STAG2, PDCD5, CAPZA2, SEM1, ARMC8, AIG1, SF3B1, OXSR1, MRFAP1, CCT3, SP110, NPC2, RPS6, TMEM248, PCSK7, FLOT2, AP5B1, RPL13, STK11, UNC93B1, TUT7, RHOT1, COA6, NANS, ARID1B, SNAPC5, MYO6, CCDC107, YWHAG, C5AR1, CEP350, DCTPP1, CHURC1, MIA2, IRF3, PCMT1, ZBTB37, HIPK1, NUP58, NACA, MRPS25, TMEM33, CELF1, APBB1IP, SRSF10, RBX1, TRIOBP, STX7, SELPLG, DBNL, ERAP2, LILRB1, RBL2, SCOC, MKLN1, HTATIP2, SSR4, ROMO1, FRMD4A, DYNC1H1, HNRNPR, TMEM126B, POLR3GL, H3-3B, TCEA1, MNDA, MRPL13, ATP5MC2, CD151, SLF2, TMEM179B, RPL4, UBQLN1, MON2, SERPINA1, NDUFS7, KCNK6, POLR2A, VAT1, PLXNB2, MBTPS1, AP2S1, SRP9, ZBTB7A, SARAF, TTC14, CENPX, IRF1, NAA20, ZFP36L2, ATP5F1D, SNRPC, TGOLN2, TRIM38, VPS13C, CAP1, CSK, PSMC5, ATG101, PHF20L1, UBR5, FMNL2, RPS10, STIP1, CHD2, HERC1, PUF60, MED13L, FAR1, MPG, PPP2R1A, CPVL, CLTB, ZNF800, HSPE1, ABCG1, PPIB, COPE, GLO1, SMC6, PSMB6, PNKP, ST3GAL6, ATP6V1E1, IMP4, MLF2, MRPS11, BANF1, EMC6, PABPN1, LPL, IMMT, LYSMD2, CA2, CCPG1, NUCKS1, TMC6, MRPS5, RAB2A, LZIC, DHX15, PTPRC, PDE4DIP, COX8A, POR, OS9, DDX60L, NDUFC1, PSME2, OAS2, APIP, CDK13, FUS, C19orf25, GSAP, VMA22, PRDX5, TAGLN2, CBR1, RRAGC, FOS, MT-ND2, EHBP1L1, NXF1, HNRNPH1, SERINC3, SOD2, DDX21, TTL, PHIP, SQOR, CHCHD10, ARRB2, SYNGR2, MAP1LC3B, NUDT3, ARF4, OSBPL1A, KIN, VDAC3, COLEC12, MTLN, TRHDE, RAD21, SLAIN2, AIP, EPM2AIP1, SPCS1, PUM2, UBA52, NPM1, PDIA4, PILRA, ARL1, SSBP1, TMEM126A, FOXP1, PSD3, ARHGAP4, HNRNPA3, HSPA1A, PPP1R15A, SAMD9, SETD2, ARF3, BOD1L1, SH3BGRL3, HLA-DMB, COPA, RBIS, ANXA2, BLTP1, GPR108, RASSF4, NR3C1, ESRRA, ADAM17, ITGB8, SAFB2, TRIM13, NDUFB5, SREK1, LRPAP1, GNS, CD81, NDUFS4, HOOK3, TM7SF3, GUSB, CYB5R1, SAP18, SERPINB6, ALAS1, HERC4, GRN, RALBP1, SP3, SMARCA2, SNU13, CALR, HEXA, PARVG, HLA-DQA1, ATP1B3, SUGT1, PIAS1, HCST, PPP1R7, RPL28, RPS6KA5, GAPDH, HNRNPDL, MT-ND1, LAMTOR2, GPBP1, EPS15, NCKAP1L, LAGE3, NPIPB5, RTRAF, ADCY7, SEC11C, MCOLN1, TP53I13, DNAJC3, ZNF217, MRPS23, EIF4E2, FIS1, IBTK, COX17, NSRP1, RAC2, JPT1, CPE, GLTP, SLC38A10, ANKRD10, ANAPC11, NCOR2, NTMT1, CANX, AGTRAP, DCP2, DOCK11, CBFB, SNX17, ADAMTSL4, PSMB10, RNF13, FAM111A, MYOF, RPL23A, RAP1B, ATP2C1, TUFM, LSM3, MT-ND4, SELENOK, PPP2CA, CUL5, TIMP1, ARL2BP, SLC35H1, ATP6V1G1, DPM2, PIN4, DHRS3, PPIA, SLC25A45, COX6C, DAD1, ACAP2, TRPV2, RAB11FIP1, PI4K2A, ZFYVE26, COPRS, SLC12A6, PGD, EDF1, MYO9B, EIF1, SMIM15, UBE4A, PCMTD1, NKTR, ZMAT2, SRSF2, SUMO1, C3AR1, STOM, MRPL51, TECR, PCBD1, VMP1, NBN, IVD, REEP5, S100A13, STX8, ACTR1A, CTNNB1, ARHGDIA, COX5A, COPZ1, ETV6, PRPF6, GRPEL1, RBM3, COLGALT1, KDELR1, HTT, RPL32, AURKAIP1, ANKRD44, IGBP1, MAPKAPK2, MRPS34, AGPAT2, NRP1, VPS36, TXNL4A, CHMP4B, TALDO1, UNC50, RTCB, EEF1B2, MRPS15, SECTM1, SNAP23, RAB8A, RPLP0, SDCBP, WAS, TMEM147, CACUL1, DAPP1, CXCL16, CCNL1, SLIRP, KDSR, RPS12, PSMA7, ARLN, VPS35, PSMA4, TRIO, MBNL1, ALOX5AP, S100A4, PHF3, ISCU, EPSTI1, RPL27A, SEC13, CHP1, RABL6, PHACTR2, TPI1, CALM1, HERC2, MT-ATP6, SERPINB1, NUDT1, PARP8, ITGAL, RPL38, RAB6A, PPIP5K2, MTF2, SEC61B, NDUFB1, RAB5C, AKR7A2, RSL1D1, SMAD7, ARL6IP5, FTL, TNS3, GSTO1, RPL22L1, ANKRD11, TRAM1, THUMPD1, SPAG7, NABP1, BDP1, EXOC1, ECH1, TOMM20, TMBIM1, RPS24, POLE4, HCLS1, VPS26A, ITPK1, TNPO1, S100A6, SRP19, LSM2, BLVRA, HLA-C, CTSA, STAT3, PRDM2, TUBB4B, CHD7, WAPL, MSN, MED15, STAT6, UBR2, H2AZ1, RPS5, RBM6, DEMA1, RPL39, TMF1, TMEM123, PAK2, NUCB1, CCL18, TOX4, RPL8, EDEM2, IDH1, GNAS, MYL12A, UQCRH, PSMB3, TBC1D10C, EPB41L3, RPS11, TCF25, PFN1, VMO1, DYNLL1, TTC1, USP22, ABHD14B, GPATCH2, BTF3, LY6E, FAU, SRP14, IFNAR1, ASGR1, RPSA, PSMC3, CISD3, RBM17, EIF4A2, RGS10, SCAF11, MPEG1, IL4R, ITPR2, TRAPPC1, EMC2, HLA-DRA, HSP90AA1, TSC22D1, RPS20, SIRPB1, COX20, RPL21, ATP5MC3, HSD17B11, H3-3A, FBP1, CHMP3, KDM5A, CHCHD2, SPIDR, ASCC2, UFD1, COMMD7, ETHE1, RPS8, ZNF106, MT-ND5, CCT4, TTC3, MZT2B, SON, MYCBP2, LNPEP, LMBRD1, CTSS, CCDC85B, SLC25A5, NEDD8, LIPA, DAB2, DOCK10, TXN, PKM, SLC25A6, KARS1, ILK, TPT1, ARF5, GCHFR, MGAT3, LY96, COX7A2, SRSF11, HSPB1, TOMM7, TBXAS1, ADI1, VSIR, NEMF, SNRPD1, CIRSR, CEBPB, DNAJC7, MSR1, CHID1, BST2, GOLGA4, SNRPB2, CD9, CTDSP1, RPS9, FGD2, RPL29, ZBTB1, TMEM273, CHD8, BAX, CNTRL, RBMS2, SYS1, GPRIN3, LIMA1, ADGRE1, TMEM59, TRPC4AP, APOE, ADISSP, APH1A, PTPRO, SSR2, DDX17, PMVK, DYNLRB1, BZW1, COA1, ATP6V0D1, S100A10, PRR13, FBXO42, KLHL6, TMEM14C, RB1CC1, MOSPD2, MBP, WDR1, CNOT2, TRIP12, PSMA1, OXR1, ZNF605, SNX13, SMARCA4, BRI3, RPL14, SENP6, PLIN3, ATXN2, TRA2A, CMTR2, C6orf62, SLC39A3, TMED3, SRSF5, EPC1, USP8, HEXB, AFF4, PPP1CB, PPCS, KMT2A, ARPC5, ABRACL, RPL18, NDUFV3, OGFRL1, PSMB4, CHCHD1, MPP1, HM13, N4BP2L2, PRRC1, SEC61G, EIF3M, INTS10, ANKRD12, SRGN, LSM6, CDK5RAP3, RRBP1, BPNT2, TREM2, LAMP1, ATXN1, CKLF, RPL12, ARIH2, TNFRSF1A, TLE4, DRAM1, RALGAPA1, ATP6V1F, ATP6V0E1, ATP6V0B, CAPZB, NMB, SF1, PSMA5, SNRPF, HP1BP3, PTMS, CHMP2A, DHX36, PSMF1, APOL2, ADAP2, RPL24, SP140L, RPS25, C12orf57, DNAAF4, TKT, TSNAX, RER1, KLF6, GPNMB, CAMP, MT-CO2, SPCS2, MACC1, NDUFS5, PLBD1, SSH2, GPX4, MYO1F, PABPC4, LPP, PIK3R1, STRAP, MYH9, RNF149, ESF1, MIEN1, RPL9, ITFG1, ABI1, ISOC2, DYNLT1, STMP1, NDUFC2, CDK12, SCPEP1, CDC37, BSDC1, CCNH, POLR1H, LAIR1, FLNA, PPM1K, SRSF7, MTCH1, FCGRT, MIF, ATOSB, UQCRC1, XIAP, ZFAND5, LCP2, MAF1, DSTN, PTPRJ, ARL8B, ANKRD28, SNRNP70, BLOC1S1, DDX39B, PSMD13, LRRFIP2, TULP4, ROCK2, FGFR1OP2, DCTN6, RNF168, FNBP4, STUB1, PDCD4, AXL, DNASE2, DECR1, PTEN, EIF3E, FYRD1, MYDGF, GLIPR1, PPDPF, CSF1R, LRRC59, UNC13D, JMJD1C, RPL17, RANBP1, TRIM22, UQCRQ, PDXK, GCC2, TAPBP, SLC15A3, USP33, RPL5, SERINC1, GNA15, RUFY3, C2, HSD17B10, RPS3, TLN1, HVCN1, SLC31A2, EEF1D, DYNC1LI2, IRS2, RAB20, FOLR3, RPL10, FHL1, CRTAP, RO60, STAU2, CLN8, RAB13, PRKDC, RHEB, CYTH1, NDUFB2, EIF3H, LGALS9, TBC1D9B, NHLRC3, PSMA6, HLA-DOA, SLC3A2, SFT2D2, PCBP1, ERBIN, ARPC1A, NQO2, PDK4, CBX3, LITAF, EIF3G, JAML, MBD4, PFDN2, GYPC, DICER1, MKRN1, MRPL34, SELENOM, SAMD9L, MRPL57, CABIN1, LENG8, COMMD2, IKZF1, OAZ1, ATR, MAP4, COMT, NDUFB7, ENO1, MYL12B, SHOC2, ATP2B1, CFLAR, RAB7A, UBE2Z, SIVA1, SMCHD1, YTHDF3, PDLIM2, COA3, SLC35E3, CES1, CTNND1, RGS19, OSBPL11, RESF1, IFI30, SSB, MRPL12, UBR4, CARS2, ATP5MJ, LSM8, RPL3, AGFG1, ATF6, BIRC6, RPL37A, CD52, CD4, DERL1, UTRN, PIN1, PTPN18, TXN2, ACTG1, AGRP, LTBR, LCP1, SEPTIN9, CNIH1, COXFA4, NSL1, BAZ1A, PLEC, RB1, FGL2, HNRNPAB, SMS, CLTC, MDM4, PFKL, LYZ, COMMD6, NDUFA3, UBXN6, LDHB, P4HB, ZKSCAN1, TXNDC17, PSMD2, GBP2, CD59, ZFR, OASL, DENND2D, ITGAE, ARID4A
Column: JEM_20210615_TableS30.xlsx-Table_S30-Table_S30_Marker_genes_that_define_the_human_AM_2_exclusive_subpopulation_when_compared_with_the_rest_of_the_cells_in_the_dataset
Caption: a very small subpopulation of human AM_2 macrophages with no clear homologues in mice (**Table S30**)  shows marker genes that define the human_AM_2_exclusive subpopulation when compared with the rest of the cells in the dataset  Click here for additional data file

Genes (62): MT1M, RIOK3, MT2A, MT1A, HERC5, PLEKHO2, PGAM1, CTSL, RPL24, THAP12, CNTRL, CLTC, RPS27, RAD23B, RPS15A, SRSF5, PGD, LRRC25, YWHAG, EVI5, RAB28, PPP1R12A, MT1G, SQSTM1, MT1H, FAM111A, BMS1, FASTK, RPS3A, PPFIA1, HADHA, HSD3B7, SLC22A15, BAZ2B, PPP4R3A, SLC16A3, FABP5, TUT7, NAMPT, STAT6, GLTP, HP1BP3, ARMC1, BRWD1, ANKRD13D, MT1F, BLVRA, MT1E, IFI27, NRDC, SYF2, ZFAND6, SEC16A, COXFA4L3, EIF5A, MT1X, CRBN, RPL14, GLOD4, STT3B, ATG3, XAF1
Column: JEM_20210615_TableS29.xlsx-Table_S29-Table_S29_Marker_genes_that_define_the_human_AM_MT_subpopulation_when_compared_with_the_rest_of_the_cells_in_the_dataset
Caption: of AMs, human AM_MT, that up-regulate expression of metallothionein genes, found only in humans (**Table S29**)  shows marker genes that define the human_AM_MT subpopulation when compared with the rest of the cells in the dataset  Click here for additional data file

Genes (1060): CD14, RPS20, RBM33, YPEL5, C3AR1, RPL34, EVL, ANXA1, EDEM2, ASAH1, SLA, LYAR, HPGD, C8B, DSE, PTPMT1, UQCR10, TMEM53, JAGN1, PDLIM1, PEX19, GLS, ADAR, PEPD, TBCA, PBRM1, GAA, TTC39B, S100A13, LMNA, CTSS, WIPF1, JUNB, SLC8A1, ATOX1, SIK2, CRIP1, NDUFA2, HPS5, JUN, MAP3K2, C6orf62, FNBP4, SH3BGRL3, CES1, SLC71A2, CKS1B, PFDN5, GCA, PRAM1, PPHLN1, ATF4, CLDN7, VPS26A, KIAA0930, ARLN, EEF1D, ALDH2, XPO1, GRINA, MYDGF, ACADVL, STX16, ACOT7, NUFIP2, ARPC3, RHOG, ADD1, COA6, ITPR2, EVI2B, PNN, ASH1L, MAP3K1, NAA20, TALDO1, SET, NCF2, BCL2A1, UBL5, GNAQ, MDH1, HNMT, DAD1, SAT1, FYB1, PIN1, RTN3, ALAS1, MT-ATP6, JAKMIP2, VOPP1, ISG15, BCAP31, KLF6, GIT2, NDUFB9, NUPR1, NDUFB6, RPLP1, PTPN2, APP, HNRNPD, ANKRD10, CSK, CLEC10A, RAC1, FAM89A, FOXN3, MT2A, ALCAM, TRHDE, GMFG, PLBD1, OTULINL, STING1, FABP5, GDI2, COXFA4, GCHFR, TKT, RSRP1, LPIN2, EIF2AK2, ARF6, GPD1, ITPRIPL2, NAP1L1, HNRNPA3, GLIPR2, RPS9, GAK, MT-ND3, STK4, FCGR1A, LGALS1, RASSF2, NUCB1, COMMD5, BBLN, WDFY2, MRPS15, IFNGR2, PARP9, ME2, CLEC12A, TRPC4AP, ASAP1, COX6C, NEDD8, TMEM59, RPLP2, ARHGEF28, COX14, EMC3, NIBAN1, USP9X, PRDX1, CNIH4, HLA-DQB1, TNFAIP8, ANXA11, SLC11A1, CD82, CAND1, ANOS1, SIRPB1, ANAPC16, RPL37A, CEBPB, CD300LF, ADIPOR2, IRF1, MLPH, MRC1, PLEKHO1, TCF7L2, TMBIM6, CPEB4, RIF1, ATP10A, MPHOSPH8, FOS, VSIG4, HAPSTR1, SERPING1, CD68, MAN1A1, IFI16, SLC39A3, TSLIG1, PGK1, TGM2, PTGES3, SEC11A, CDCP1, SON, LAPTM5, MRPS5, PHF20L1, SELENOH, ERICH1, PHKB, NT5C, SFT2D2, HLA-DQA1, BACE1, COX7A2L, ZRANB2, SPN, MX1, RNF13, CYB5A, SYNCRIP, SNX10, ZBTB7A, PEA15, ARGLU1, HLA-DOA, H3-3B, PLEC, IL10RA, CFD, SFPQ, MLF2, RPS3, UBXN1, GPNMB, ATP9B, PGM1, OLR1, APOE, ARL11, OGA, COPB2, SCP2, DDX46, ANXA5, RPL18, NDUFAB1, FGL2, RPS11, MRPS18B, NIPBL, CCNI, MPC1, CYSLTR1, UPF3A, KCNE3, SORT1, PDLIM2, TNPO1, PDK4, MPST, PA2G4, CALCOCO2, RNASEH2B, RPL35, EPAS1, ITGAL, NPEPPS, NDUFS5, CSF2RA, SLC38A2, GNAI3, SOD1, PGD, TENT2, HLA-DPA1, EPB41L3, FNBP1, SIGLEC1, RPL41, PABPN1, KDM2A, PARP4, LGALS3, ANAPC15, TMEM176B, TAF1D, HNRNPU, NMB, RPS14, ADH5, DDX42, ICAM2, CCPG1, TMED5, RPS8, C1QB, SMAP2, ITSN2, LSM3, NCF1, TOR1AIP2, INHBA, SENP6, TRPV2, DNAJC7, ANKRD12, SGK1, RPL35A, FAM107B, LY6E, RPS2, RHBDD2, CD59, SUB1, PAG1, SPATS2L, C5AR1, ATP2B1, EEF1B2, PNPLA6, SF1, WDFY4, GLTP, PILRA, HMOX2, IMPDH1, NCEH1, SPI1, SRGN, SRSF11, DYNC1LI1, RPS7, CHLSN, APOC1, NFE2L1, IL18, AXL, HCAR2, SRSF10, SOWAHD, UQCRH, CD63, ISOC2, PTAFR, ATP5MC3, C9orf72, FAAP20, GLRX, VPS35, ABCG1, RAB29, RETN, RPS6KA3, CLN8, SEPTIN9, NDUFB8, ATP6V1E1, HERC4, IRF8, IRAK1, ZNF292, S100A8, TAGLN, SEC31A, SNX13, COPZ1, GPATCH2L, CCAR1, SMG1, ARID4A, SBNO1, PCOLCE2, IVNS1ABP, SETX, GPX4, DDX60L, MOB1B, SREK1, NUB1, SERPINF1, LGALS2, TMEM63A, CNBP, FAR1, CTNND1, TUBB, SSR3, ALDH3A2, HNRNPH1, MYO9B, IRF2BP2, ETNK1, SYNGR2, TMEM74B, ADISSP, SIDT2, SLC7A7, LGALS3BP, ACVRL1, FCGRT, CAMK1D, CLIP4, AP1S1, TNRC6B, TUBA1A, ATP6V0E1, ID2, IFI44L, C1QA, RPL18A, TMSB4X, IFITM3, NFKBIA, BLVRB, ATP5MJ, HLA-DRB1, ADGRE1, POLR2K, UBC, EZR, HLA-A, ATP6V1D, NDUFS3, GYPC, TXNRD2, RASSF4, SECTM1, STAC3, VAMP8, RMDN3, PRELID1, PELI3, PFDN2, COMT, S100A11, RPS21, SDCBP, PCBP1, NOP10, GNS, APOL6, DCTN3, CDC42BPB, CORO2A, ACTN1, PPDPF, SEMA3C, MGMT, TOMM5, GLUL, ABRACL, GM2A, SLC39A10, KMT2E, KDM5A, RRAGD, NONO, IL7R, ALOX5AP, ENTPD1, ARHGAP4, STX11, MICOS10, SRFBP1, SEPHS2, NLRC4, CSF1R, PFDN1, COPRS, ARF5, CD164, POR, KIDINS220, DBNL, PECAM1, MT-ND4L, MARCKS, HMGN2, LILRB3, ARL4A, MEGF9, PYCARD, TMA7, PPA1, ZEB2, TSEN2, LRPAP1, SARAF, XAF1, GALNT12, PNPLA2, SKIL, CD84, DPYSL2, GSTO1, PSME2, FN1, IRF5, STAT6, RPS24, RPS5, CREBRF, CYB5R3, MARCO, RPL26, LITAF, TBC1D2, KCTD12, COX7A2, MRPL14, PTPRJ, PHB2, FCGR2A, SPATA13, NDUFB3, ACER3, GPCPD1, SRP14, CD9, VMO1, RBM5, ITGB8, CD81, YBX1, MITF, BPNT2, CAPG, RAP2A, UBASH3B, MYL12B, LIMD2, TGFBI, CTSC, SLC19A3, TOMM40, DAB2, KMO, BTN2A2, RGS10, MS4A4A, RBM25, HLA-DMA, PTEN, FAM133B, BTG2, ARRDC4, USP15, ATP5PF, MTPN, TAOK1, TYROBP, ADCY3, GLDN, TRA2A, CD163, CYTH1, FUS, BMP2K, GSN, OPTN, SCAF11, ATP6V0D1, PAXX, BRD10, N4BP2L2, ATP2C1, TCEA1, SELENOK, TAX1BP1, TCF4, STRAP, GBP2, REL, ADGRE5, HAVCR2, LSM8, PYGL, NRDC, NAGK, FAM120A, AHI1, DTX4, FXYD5, ATP5MC1, THEMIS2, NAPRT, SNX2, CSTB, EML4, PTPN18, QSOX1, RPL38, GPBP1, TNFSF13B, IQSEC1, WBP2, NOSIP, PPARG, DAPP1, SLC66A2, TXNDC11, VASP, CDC42EP3, MDM4, CCND3, PLEK, CBX6, HIPK2, EIF1B, RAB31, SCPEP1, DDX17, CHD4, ZFP36L2, ARHGAP18, RPSA, CORO1A, MS4A6A, EPB41L1, PHF14, FABP4, FFAR4, RPL13A, MCOLN1, ENG, HLA-DQB2, RPL12, LAMTOR5, IFT20, ELOB, FKBP15, SPG7, SLC75A1, RETREG3, NDUFA1, SVIL, KMT2C, LAIR1, SH3BGRL, MSR1, DNAJC3, SLC7A8, UBR4, ITGAM, RBMS1, TYMP, TFRC, FMNL1, LYZ, IPO8, FDX1, HLA-C, B2M, FPR3, ZNF148, CTSZ, VSIR, RPLP0, CEP350, LEPROTL1, CYBA, PDCL, ATRX, CFLAR, RPL10, PLAAT3, TNNI2, AGPS, TTC14, AIF1, LIMA1, IL1RN, OSBPL8, NMRK1, PPP1CB, KPNA4, RSRC2, PLD3, SERPINA1, MEF2C, DNMT1, SPCS1, FOLR3, DUSP1, TRIM56, ACP5, WDR26, SAMD9, SLC9A1, PIK3AP1, ALDH1A1, CNTRL, CPVL, ADAP2, LPAR6, A2M, UBE2J1, RPL36, ALOX5, SLC44A2, NCOR2, PHLDA3, GSTP1, GLRX2, RPL37, STAT5A, PSAP, THBD, RPS6, FHL1, RBM6, PNISR, CAMP, HDDC2, RESF1, MTHFD2, TACC1, ATP1B3, DCAF7, BTG1, HCST, CASP1, SRRM2, RNF166, ABHD5, TOR1A, MSRA, CA2, TBCB, HNRNPA1, CISH, CTSD, TMC6, CPE, CASP7, SYK, TANC2, S100A4, AMFR, RPS29, FBP1, SMCHD1, TMBIM1, APLP2, OGFRL1, NDUFA10, AGPAT2, MBNL1, ATP6V1F, MAFB, USP33, TSPAN14, BLVRA, HNRNPUL1, RPL23A, MEF2A, AQP3, EIF3M, VMP1, SUGT1, MGST3, BLOC1S2, MYH9, ZFP36L1, SPINT2, COMMD9, CHDH, MACF1, HSPE1, BLOC1S6, RPL9, RPS16, WARS1, RB1, AP1B1, SDF4, FAR2, MSRB1, STK17B, EFHD2, YWHAH, PUM2, MME, STOM, SLC47A1, CD52, C1D, NDUFA3, DHRS3, SEPTIN11, DOCK10, ACTG1, TAF7, FRMD4B, LMAN1, LAMTOR1, OSBPL11, DNAAF4, TRABD, RACK1, IL1B, TENT5A, HSPA1A, ID3, ITGA4, RAC2, AVPI1, COX5B, SNRNP70, TLN1, GCC2, FBXW5, YIPF4, UTRN, LAP3, SAP18, ARID1B, G3BP1, CDC50A, RPS27, RPS27L, SP3, APIP, BNIP3L, ORAI1, TXNRD1, HPCAL1, CD74, CLEC7A, BAZ2B, PLP2, ENPP4, TGOLN2, SUMF1, IQGAP2, S1PR4, YWHAB, PCBD1, RPL39, OAZ1, HLA-DMB, PRMT2, TRA2B, ARMH1, BRD4, AGRP, DDHD1, PABPC4, TRAPPC2L, UCP2, OASL, S100A9, NAGLU, MT-ND1, MCEMP1, CIRBP, PPP3CA, DIAPH1, LSM10, STAT2, BCLAF1, RBM26, TREM1, ARL2, ABHD2, STMN1, GGA2, ATP1B1, DNASE2, PPCS, GRN, TSC22D3, ARAP1, ATP6V1A, CARD16, SNAPC5, CPM, DAZAP2, SNF8, NUDT3, EIF1, HNRNPK, CYP27A1, STARD7, NKTR, AZI2, ETHE1, GLYR1, COX7B, LSP1, FTL, PEBP1, TSC22D1, TBC1D10C, ARL6IP1, ARPC1A, IL13RA1, ETV6, MYD88, FGD5, LPL, KGD4, TUBA1B, SERF2, RNF149, NPC2, UBB, SCD, GSAP, DYNLL1, SHTN1, BBX, PSMA7, LGMN, RNPS1, GNPTAB, SLC15A3, EMP3, MBD3, CD86, DNAJB14, EMC10, TREM2, PHC3, SP100, SCO2, TMBIM4, PLSCR1, LUC7L3, LAMP1, RPS18, PPP1R18, EPC1, FTH1, SRP9, AKAP5, PLIN2, HLA-DPB1, CSF2RB, LTA4H, CXCL16, PLAUR, MYCBP2, PARP14, CD83, RNF213, ADCY7, SKP1, PRDX6, MT-ND4, LIMS1, CYTH4, DECR1, IRS2, HEXB, AHNAK, LRP1, ZNF706, ADTRP, GRB2, DCTN6, PHB1, PTBP3, MAT2A, FCGR2B, ARID1A, TSPAN3, MACC1, STXBP2, SPG21, S100A6, PRKAR1A, LSM4, MIEN1, LYSET, MACROH2A1, UQCRB, ANKRD11, MYL12A, BSG, MRFAP1, H2AZ1, GNB4, PCMT1, MYL6, VPS13C, ECH1, CHD2, TXNDC17, ANKRD13D, EPSTI1, U2SURP, CTSL, LDHB, AGTRAP, KCNK6, PPIC, NCLN, SLC66A3, SPNS1, RAB32, MYO6, NABP1, SLC27A3, ADAM17, DRAM1, JPT1, ACSL4, ANKRD44, MGAT3, PRDX4, SEL1L, RAB8B, IER3, SPRED1, NDUFV2, GPATCH11, RPL27A, RBM39, TMED9, MAPK1, CCL17, NAA50, HERPUD1, USP16, F13A1, MS4A7, RPS15A, ATP6AP1, ERP29, FOXP1, PRCP, AMIGO2, RBPJ, RAPGEF1, RAB13, DNAJA1, DOK3, FCER1G, CYCS, RPS6KA1, WAC, RPL13, HK2, DYNLRB1, CIITA, ATP6V0B, STAC, ACO1, REEP5, IRF7, TSPO, RAP2B, CNDP2, CELF2, UQCRQ, ANKRD17, RPS3A, ATP6V0A1, CORO7, LPP, APPL1, LENG8, ZMIZ1, OSCAR, ATG101
Column: JEM_20210615_TableS26.xlsx-Table_S26-Table_S26_Marker_genes_that_define_the_human_IM_1_subpopulation_when_compared_with_the_rest_of_the_cells_in_the_dataset
Caption: is similar to mouse IM_1, including expression of Mafb, Zfp36, Klf6, Junb, and Zeb2 (**Table S26**)  shows marker genes that define the human_IM_1 subpopulation when compared with the rest of the cells in the dataset  Click here for additional data file

Paper: PMC8302446 (part 1 of 2)
